Paper: PMC5976970
Gene lists read by software from the paper's tables and supplementary files (Rummagene). Names were converted to human gene symbols, whatever the organism studied; row order is not kept.

Column: 8761625.f1.docx-0-Gene
Caption: Supplemental Table 1: genotype distributions of 42 SNPs in a Slovenian population (n = 96) versus a European population (n = 503)  Click here for additional data file
Genes (20): ABCB1, CKAP2L, CXCL8, IL10, IL1A, IL1B, IL1RN, IL2, IL6, LST1, LTA, MIF, MMP2, MMP9, NFKB1, PDGFRA, PIK3CG, SIRT2, TGFB2, TNF

Column: JOPH2018-8761625.nxml--Gene
Caption: two statistically significant differences in genotype distributions between 96 healthy controls and PVR patients (**Table 2**)  Genotype distributions of 4 SNPs in Slovenian patients with PVR and 96 healthy controls. Inheritance models and odds ratios (ORs) were determinedIL1AC/AAANDTotal number of participantsIL2LTAT/CTTTNFG/A
Genes (6): IL1A, IL2, LTA, NDP, TEAD1, TNF
